Gene lists read by software from the paper's tables and supplementary files (Rummagene). Names were converted to human gene symbols, whatever the organism studied; row order is not kept.

Genes (46): ABL2 ACP1 ACTB ACTN1 ACVR2A ADCY1 ADCYAP1R1 ADD1 ATXN1 B4GALT2 BLOC1S6 CACNA1G CDK5R1 CPLX3 DNAJC5 FGFR1 FLOT2 GABRA3 GRIA3 GRK2 IQGAP1 KCND2 MAP1B MAP2 MAP2K4 MAPT MBP MECP2 MMP24 MPDZ MPP1 NRP1 PRPF31 RAB11A SLC12A2 SLC18A2 SLC1A2 SLC1A3 SLC2A3 SLC38A2 SNAP25 SOD1 SYNJ1 SYNJ2 TLN2 TOLLIP
Column: pone.0082435.s004.xls-Basal_GeneOntology_xls-Hit_in_Query_List
Caption: Suite web-portal (FDR ≤ 0.05, Table 1 Basal Gene Ontology Categories; full-set available as **Table S2**)  Gene Ontology analysis of basal differences in gene expression between Fyn knockout mice and controls for NAC, PFC, and VMB. Results are listed for Molecular Function, Biological Process, Cellular Component, and Mouse Phenotype using the ToppGene Suite at a 5% FDR and trimming groups for containing at least 3 and no greater than 300 members.(XLS)  Click here for additional data file

Genes (60): ACP1 ACTB ACTL6B ACTN1 ADARB1 ANKS1B ARAF ARHGEF2 ATP1A2 ATP2B2 BLOC1S6 CACNB4 CDK5R1 CFL1 CLN8 CPLX1 DNAJC5 EHMT2 ENPP1 GABRA2 GNAQ GRIN1 GRK2 GRK3 HBS1L KCND3 KCNQ5 KCTD13 LRRTM1 MAG MAL MAP1B MAP2 MAP2K4 MAP3K4 MAPT MAX MBP MECP2 MEF2C MID1 PARP1 RAPH1 RBFOX1 SCN1A SGCE SHROOM2 SIRPA SLC1A2 SLC1A3 SLC24A2 SLC2A3 SNAP25 STX1B SYNGR1 SYNJ1 SYNJ2 TMED2 VAMP2 ZBTB20
Column: pone.0082435.s004.xls-Basal_GeneOntology_xls-Unnamed_8

Genes (80): ADD3 AKT1 ALCAM ALPL ANK3 ANKS1B ARF1 ARHGEF2 ATM ATP1A2 ATP2B2 ATXN1 AXIN1 B4GALT2 CACNA1A CACNB4 CAMK2A CAPZA1 CBL CDK5R1 CLN8 CNTNAP2 CPLX1 DIRAS2 DNAJC5 F2R FLOT2 GABRA2 GABRA3 GABRB3 GNAQ GNAS GRIN1 GRIN2B GRK3 KCNA2 KCNAB2 KCNIP2 KCTD13 LARGE1 LRRTM1 MAG MAL MAP1B MAP2 MAP2K4 MAPT MAX MBP MECP2 MEF2C MOBP MYO6 NDN NISCH NRXN2 NUCLEOLIN PAFAH1B1 PDLIM2 PDPK1 PICALM PRIMA1 PRPF18 RABGAP1 RBFOX1 SCN1A SERINC5 SLC1A2 SLC2A3 SLC38A2 SLC4A3 SNAP25 STX1B STXBP1 SYNGR1 SYNJ1 SYNJ2 SYT1 TLN2 VAMP2
Column: pone.0082435.s004.xls-Basal_GeneOntology_xls-Unnamed_9

Genes (79): ADAM17 AKT1 ALCAM ANKS1B APOD APOE ARF1 ARF6 ARHGEF2 ATP2B2 ATP6V0A1 AXIN1 BCAS1 BRAF CACNA1A CACNB1 CAMK2A CAMK4 CDH13 CDK5R1 CNTNAP2 CORO1A CPLX1 CYLD DCLK1 DLC1 DLG2 DNM3 DTNA DYNLL1 ERC2 GABRA2 GABRB2 GFAP GRIA3 GRIN2B GRK2 HCN1 HSPA8 KCNAB2 KCNIP2 KCTD13 MAL MAP1B MAP2 MAP2K4 MAP7 MAPT MBP MECP2 MEF2C MID1 MYH9 MYO6 NDN NTRK3 PHIP PLCG1 PLP1 RAB31 RCHY1 RTN4 SCN1A SERINC5 SGCE SLC1A2 SLC24A2 SLC2A3 SNAP25 SORT1 STXBP1 SYNGR1 SYNJ1 SYNJ2 SYT1 TSPAN2 VAMP1 VAMP2 WASL
Column: pone.0082435.s004.xls-Basal_GeneOntology_xls-Unnamed_10

Genes (82): ACTR1A ADAM11 ADAM17 ALDOC APOD ARAF ARF3 ARF6 ARHGEF2 ATM ATP1A2 ATP1B2 ATP2B2 ATP6V1C1 ATXN1 AXIN1 BRSK2 CACNA1A CACNA1G CACNA2D1 CACNB1 CACNB2 CAMK2A CAMK4 CAPZB CDK5R1 CLASP2 CLDN11 CLIP3 CLN8 CNTNAP1 CPLX1 DIXDC1 DLG4 DRD1 DSTN DYNLL1 ERC2 EXOC4 FLOT2 FLRT2 GABRA2 GABRB3 GJA1 GNAQ GNAS GRIA3 GRIK3 GRIN1 GRK3 HRAS HSPA8 ITCH KCNQ2 KCTD13 MAG MAP2 MAPT MBP MECP2 MEF2C MID1 MYO6 NEUROD2 OPRK1 PAFAH1B1 PIK3R1 PLP1 PNISR PRPF18 PURA SIPA1L1 SLC1A2 SLC24A2 SLC2A3 SORT1 SPRY4 SUPT16H SYNGR1 SYT1 VAMP1 VAMP2
Column: pone.0082435.s004.xls-Basal_GeneOntology_xls-Unnamed_11

Genes (78): ACTR1B ADAM17 ANK3 ANKS1B APOE ARF4 ARHGEF2 ASPA ATP1A2 ATP2B2 ATXN1 CACNA1A CACNA2D1 CACNB1 CACNB2 CAMK2A CAMK4 CAP1 CDK5R1 CFL1 CLASP2 CLDN11 CLIP3 CPLX1 DCLK1 DCTN4 DNM3 ERC2 GABRA2 GABRB2 GNAI1 GRIA3 GRID1 GRIN1 GRIN2B HOMER1 KCNA2 KCNJ11 KIT LDB3 MAG MAP1B MAP2K4 MAPK8 MAPK9 MBP MECP2 MTUS2 MYO6 MYO7A MYRF NDN NF1 NISCH OPRL1 PI4K2A PNN PPM1A PTPRF RCHY1 RPS6 SCN1A SHANK1 SLC11A2 SLC1A2 SLC24A2 SLC8A1 SNTG1 SPRY4 SRC STXBP1 SYNGR1 SYNJ1 SYT1 TSPAN2 USP2 VAMP2 YBX1
Column: pone.0082435.s004.xls-Basal_GeneOntology_xls-Unnamed_12

Genes (73): ADAM11 AKAP5 ALPL ANK3 ARHGAP5 ATM ATP1A2 ATP2B2 ATP6V0A1 BBS4 BCL2L2 BLOC1S2 CACNA1A CACNA2D1 CACNB2 CAMK2A CD47 CDH13 CEP43 CERS2 CLASP2 CNTNAP1 DCX DLG4 DNM3 ERBB4 ERC2 FOXN3 GABRA2 GABRB3 GJA1 GLRA1 GNAI1 GNAQ GRIA3 GRIK3 GRIN1 GRIN2B HCN1 KCNJ9 KLF9 MAPK8 MAPT MECP2 MEF2C MID1 MYO6 NETO1 NF1 OPRL1 PAFAH1B1 PDLIM2 PHIP PLCG1 PLP1 PNISR PPM1A PRKCA RIC8A RPH3A RPS7 RSRC1 SCN1A SLC24A2 SPTBN1 SYN2 SYNGR1 SYNJ2 SYT1 TACC1 TBL1X VAMP1 VAMP2
Column: pone.0082435.s004.xls-Basal_GeneOntology_xls-Unnamed_13

Genes (73): AKT3 ASPA ATP1B2 ATP2B2 BBS4 CACNA2D1 CACNA2D2 CAMK4 CAPZA1 CLDN11 COMT CSNK1A1 CTNNB1 CYLD DLC1 DLG4 DNAJA3 ELMO1 ERMN FKBP8 GABRA2 GFAP GJA1 GNAI2 GOLPH3 GRIA3 GRID2 GRIK3 GRIN1 GRIN2B HDAC9 HOMER1 JPH3 KCNAB2 KCNC1 KCNJ3 LATS1 LDB3 MAGI2 MAPK8 MAPT MBP MID1 MTPN MYH9 MYO6 NEDD4 NF1 NISCH OPRL1 PAFAH1B1 PI4K2A PLLP PLP1 PNN PRKACB RAB31 RABGAP1 SCN3B SLC12A5 SLC1A2 SLC2A1 SNTG1 SORBS1 SPTBN2 SRGAP3 STAU1 STK39 STXBP1 SYT1 VAMP1 VAMP2 VAPB
Column: pone.0082435.s004.xls-Basal_GeneOntology_xls-Unnamed_14

Genes (69): APP AQP4 ATM ATP1B2 ATP2B2 ATP6V1H ATP8A1 BAD BCHE BCL2L2 CACNG3 CALB1 CAMK2A CAMK4 CDK5R1 CEP43 CERS2 CNTNAP1 CNTNAP2 COMT CORO1A CRHR1 CRKL CTNND2 CYLD DCTN5 DDX3X DLC1 DYNC1LI1 EPB41L3 ERMN EXOC4 FJX1 FKRP GABRB3 GLRA1 GNAQ GRIN1 GRIN2B HOMER1 KCNAB2 KCND2 KCNQ2 KIF1A KIF5B MBP MYH9 NOP58 OPA1 PAFAH1B1 PIK3R1 PPM1A PPP3R1 QKI RNF4 RPH3A RPL37 SCAMP1 SCN4B SLC12A5 SRC STAU1 STK39 SYT1 TYROBP UTRN VAMP1 VAMP2 ZNF106
Column: pone.0082435.s004.xls-Basal_GeneOntology_xls-Unnamed_15

Genes (70): ACTL6B ANK3 ATP1A3 ATP1B2 ATXN1 AXIN1 BCL2L2 CA2 CACNA1A CACNA2D2 CALB1 CAMK2A CAMK2B CAMK4 CAMKK2 CAPZB CCDC6 CERS1 CLASP2 CTNND2 DLG4 DRD1 DSTN DYNLT3 EFNA5 ERMN GABRB3 GNAI1 GNAI2 GNAQ GNAS GRIN2B GRIP1 HCN1 HPCAL4 HRAS HSPA8 IGF1R JPH3 KCNAB2 KCND3 KCNJ11 KIF1A KIF1B LASP1 LATS1 LUC7L3 MAGI2 MAP1B MYO6 NBEA NCAM1 NCSTN NLGN1 NRXN2 NUCLEOLIN PIK3R1 PLCG1 PRKAA2 RNF4 RPLP0 RSRC1 SCN1A SLC30A3 STRBP SYT1 TRPC5 VAMP1 VAMP2 YWHAE
Column: pone.0082435.s004.xls-Basal_GeneOntology_xls-Unnamed_16

Genes (71): ACTR1A AKAP5 APLP2 BAD BCL2L2 BLOC1S2 CACNB4 CAMK4 CAP1 CAPZB CERS1 CLASP2 CLDN11 CNTNAP2 CRHR1 CSNK1A1 DLG4 DLGAP2 DMD DRD1 DYNLT1 ERC2 ERCC2 GFAP GNAS GRIA3 GRIK3 GRIN1 HAPLN2 HRAS HSPA8 IRS1 KCNA2 KCNJ9 KCNQ2 LIN7B LYNX1 MAGI1 MAPK14 MECP2 MYO6 MYO7A NCAM1 NEUROD2 NF2 NFIB NLGN1 NPAS3 NRXN1 NTRK3 OPRL1 OPRM1 PAFAH1B1 PRKACB PRKCA QKI RBM39 RORA RPH3A RPL21 RTN4RL1 SCAMP1 SCN1A SCN2B SCN4B SORBS1 STXBP1 SYT1 TAC1 TRPC5 VAMP1
Column: pone.0082435.s004.xls-Basal_GeneOntology_xls-Unnamed_17

Genes (68): AGTPBP1 ARHGEF9 ASPA ATP2B2 AXIN1 BCHE BCL2L2 CACNA1A CACNB4 CALB1 CAMK2A CAMK4 CD47 CFL1 CLASP2 CLIP3 CNTN2 CNTNAP1 CRK DCX DIXDC1 DLGAP1 DRD1 EML2 EPHB2 GABRB2 GABRB3 GMFB GNB1 GRIK3 GRIN1 GRIN2B HOMER1 ITGB1BP1 KCND2 KCNIP2 KCNJ11 KCNJ3 KIT KLF9 LIN7B MAP6D1 MAPK14 MAPT MYO1D NDN NETO1 NEUROD2 NEUROD6 NF1 NFIA NOLC1 NUMB PI4K2A PPP3R1 RNPS1 RPH3A SCN1A SCN1B SH3BP5 SLC12A6 SPTBN1 SRC SYT1 TEF TMOD2 VAMP2 YWHAG
Column: pone.0082435.s004.xls-Basal_GeneOntology_xls-Unnamed_18

Genes (65): ADAM17 AKAP5 APPBP2 ARHGAP26 BAG4 BCL2L2 CACNA2D2 CALB1 CAMK2B CAMK4 CAMKK2 CELF4 CERS1 CLDN11 CLN8 CNTNAP1 CRHR1 CTNNB1 DDX3X DIXDC1 DLG2 DYNC1LI1 ENPP1 EXOC4 FA2H FYN GABRB3 GNA12 GRIK1 GRIN1 GRIN2B GRK5 HSPA8 IGF1R JPH3 KCNAB2 KCND2 KCNJ3 KCNJ9 KCTD3 KIF1A KIF5A KLF7 MAGI1 MBP MTUS2 NCAM1 NETO1 NF1 NPAS2 PDE1A PI4K2A PTPN4 QDPR RIC8A RPS29 SAMD4A SCAMP1 SCN2B SLC4A10 SLC6A11 SON SPTBN2 STXBP1 VAMP1
Column: pone.0082435.s004.xls-Basal_GeneOntology_xls-Unnamed_19

Genes (64): BRAF CACNA1A CACNG3 CAMK4 CD47 CEP57 CERS1 CFL1 DIXDC1 DKC1 DLG4 DNAJC5 DOCK1 ENAH ERC2 FA2H FJX1 FKRP FYN GABRB3 GFAP GNAI1 GNAQ GRIA3 GRIN1 GRIN2B HRAS HSPA8 KCND2 KCND3 KCNJ11 KCNJ3 KCNMA1 KCTD3 KIF5B KIT MAPK9 MAPRE1 MTPN NCAM1 NCS1 NDN NEDD4 NLGN1 NUMB PAFAH1B1 PDPK1 PI4K2A PLLP PRKD1 RGS4 RIC8A RORA RPH3A RPS15A RREB1 SCAMP1 SDC3 SLC30A3 SRC STAU1 SYT1 TAC1 TMOD2
Column: pone.0082435.s004.xls-Basal_GeneOntology_xls-Unnamed_20

Genes (63): ANP32A ATF2 CACNA2D1 CACNG3 CAMK2A CAMK4 CD2BP2 CERS1 CNKSR2 CNTN2 CNTNAP1 COMT CSPG4 DCTN5 DLG4 DNM3 DSTN ERCC2 FA2H FOXP2 GABRB3 GNAS GRIA3 GRIK3 GRIP1 GRK5 HOMER2 HRAS IRS1 ITPKB ITSN1 KCNA2 KCND2 KCND3 KCNMA1 KIF1B LIN7B MYRF NETO1 NEUROD2 NF1 NFIB NLGN1 NPAS3 NUMB PDLIM2 PEX2 PI4K2A PIK3R1 PLLP PRKACB RNF6 RPH3A SLC30A3 SLC38A2 SRC SRGAP3 TAC1 TF TMOD2 UBR1 UTRN YWHAH
Column: pone.0082435.s004.xls-Basal_GeneOntology_xls-Unnamed_21

Genes (59): AGTPBP1 AKAP5 ATRN BCL2L2 CACNB4 CAMK2A CAMK4 CCN2 CDH13 CKMT1B CLN8 CNTN2 COMT CRKL CTNND2 DIRAS1 DLG4 EML1 EPHA4 ERCC4 FA2H GPR37 GRIA3 GRID2 GRIK2 GRIN1 GRIP1 HOMER1 HSPA8 KCNA2 KCNAB2 KCND3 KCNIP2 KCNJ11 LASP1 LUC7L3 MYG1 NCAM1 NLGN1 NUMB PAFAH1B1 PI4K2A PPP3CA RDX SCAMP1 SRC SRGAP3 SRRM1 STX1A STXBP4 TAC1 TF TRPC5 TYROBP UBR1 UGCG UNC5C YWHAE YWHAG
Column: pone.0082435.s004.xls-Basal_GeneOntology_xls-Unnamed_22

Genes (57): AKAP5 ATCAY ATP6V1G1 ATRN CACNA1A CACNB4 CERS1 CFL1 CNKSR2 CNTNAP1 CPLX1 CRHR1 CTNNB1 CTNND2 DLG4 DNM1L FOXL2 GRIA3 GRIK1 GRIN1 GRIN2B HIF1A HOMER1 HRAS ITGB1BP1 KCNA2 KCNIP2 KCNJ9 KCNMA1 KIF5A MAPK8 MAPK9 MYO6 NCAM1 NCAN NFIB PDYN PI4K2A PRKACB PTK2B PTS RBFOX1 RBM25 RBM39 RPH3A SCAMP1 SLC12A6 SLC30A3 SRGAP3 STAU1 TAC1 UBR1 UCN UGT8 VAMP2 VDAC1 YWHAG
Column: pone.0082435.s004.xls-Basal_GeneOntology_xls-Unnamed_23

Genes (52): AKAP5 AKT3 ANO3 ATRN CACNA1A CAMK4 CNP CNTNAP1 CORO1A CRHR1 CTNNB1 CTNND2 DGKB DLG4 DNAJC5 DRD1 ERBB4 FA2H GABRA2 GPI GRIK2 GRIN1 GRIN2B GRK5 HCN1 ID4 KCNJ4 KIF5B KIT MAPK8 MYG1 NBEA NCAM1 NDN NETO1 NHERF1 NUMB PDYN PI4K2A PLP1 PRKAB2 RAB6B RNPS1 SLC12A6 SLC30A3 SLU7 SPTBN1 TRIM2 UGCG USP7 VIM YWHAG
Column: pone.0082435.s004.xls-Basal_GeneOntology_xls-Unnamed_24

Genes (49): AKT3 ATCAY ATF2 BTG2 CDH1 CNTNAP1 CRHR1 CTNND2 DIAPH1 DLG4 DLGAP2 DNM1L DRD1 EIF4EBP2 ENAH EPHB2 ERC2 FA2H FGF14 GLS GRIA3 GRIN2B KCND2 KCNIP2 KCNIP3 KIF5C KIT MAPK9 NETO1 NEUROD2 NUMB PALS1 PDYN PI4K2A PMCH PTK2B RORA SBF2 SHANK1 SLC12A6 SLC4A10 SON SRC SRP54 TCF4 TRAK1 UBE3A UGT8 YWHAH
Column: pone.0082435.s004.xls-Basal_GeneOntology_xls-Unnamed_25

Genes (53): ACTL6B AKAP5 AKT3 CLN8 CNTNAP1 COMT CSPG4 CST3 DCC DCX DLG4 EIF2S3 EPHB2 FGFR2 GRID2 GRIN1 HSPA1B ID4 KCNC1 KCNIP3 KCNMA1 KIF1B KIF5A KIT NCS1 NCSTN NDEL1 NETO1 NEUROD2 NF1 NFIB NUMB PI4K2A PLP1 PPP3CA PRKAB2 PRKCA PRKRIP1 PTPRF QKI RCAN2 SERPINE2 SHANK1 SLC12A5 SMN1 SNTG1 SRC SSH1 STX1A TRAK1 TYROBP UGCG YWHAE
Column: pone.0082435.s004.xls-Basal_GeneOntology_xls-Unnamed_26

Genes (50): ADAMTS4 AKAP5 AKT3 ATF2 CACNA2D2 CAPRIN1 CLN8 CORO1A CYLD DBN1 DCX DIXDC1 DLG2 DLG4 DNM1L EML2 FA2H FGFR3 FYN GRID2 GRIP1 HDAC4 ITSN1 JPH3 KCNA2 KCNB1 KCNIP3 KDR KIF1B KIRREL3 NCS1 NFIB NUMB PALS1 PLCB1 PLP1 PPARGC1A PRICKLE1 PRPF19 RGS4 RORA SAMD4A SATB1 SBF2 SCAMP1 SERPINI1 SLC12A5 TPM1 UCN VAMP2
Column: pone.0082435.s004.xls-Basal_GeneOntology_xls-Unnamed_27

Genes (46): AGTPBP1 B3GAT1 CCNL2 CFL1 CPSF6 CTNND2 DBI DCC DGKB DLG4 DMD DRD1 EIF4EBP2 ERBIN ERCC2 FA2H FGFR2 FLNB FOXP2 GRIA3 KCNF1 KCNIP3 KCNMA1 KCNQ2 KIDINS220 KLC1 KPNB1 LGI3 NGDN PI4K2A PLP1 PRICKLE1 PRKRIP1 PTK2 RGS4 SH3BP5 SLC1A2 SLC1A4 SLC30A3 SYT1 TMOD2 TRIP11 TSN UCN UGCG VAMP2
Column: pone.0082435.s004.xls-Basal_GeneOntology_xls-Unnamed_28

Genes (39): AKAP5 AKT3 ARHGEF9 CLN8 CNP CORO1A CTNNA2 CYLD DLG4 DNM1L DSTN EFNA5 ERMN FA2H FGF1 FYN GRIA3 GRIN1 HOMER2 KCNA2 KCNA3 KCND2 KLC1 NLGN1 PI4K2A PMCH PTK2 PTPRD PTPRG RDX RNF6 RORA RREB1 SRR SRRM2 SYN2 TAC1 TBL1X TRIM2
Column: pone.0082435.s004.xls-Basal_GeneOntology_xls-Unnamed_29

Genes (37): AKT3 ATF2 B3GAT1 CAP1 CARTPT CD2BP2 CST3 CYFIP1 DLG4 DRD1 EHMT2 FOXP2 FYTTD1 GNB4 GPR34 GRIK3 HOMER1 KCNA4 KIF5A KIF5B NBEA NEUROD6 NPAS3 PLP1 PTPRD PTPRF QKI RORA SATB1 SBF2 SERPINE2 SH3BP5 SLC12A6 SPTBN2 TRPM7 VDAC1 YWHAZ
Column: pone.0082435.s004.xls-Basal_GeneOntology_xls-Unnamed_30

Genes (36): AKAP5 ATF2 DRD1 EPHA4 GRIN1 HOMER1 KCNA2 KCNIP2 KDR KIDINS220 KIF5A KRAS MMP24 NAPB NETO1 NEUROD6 NLGN1 PDYN PSIP1 PTPRZ1 PURA PYGB QKI RORA RPL15 RPS6 SHANK2 SPTBN1 SRC SRRM1 STXBP2 TAC1 TNK2 TRIM2 UBR1 UGCG
Column: pone.0082435.s004.xls-Basal_GeneOntology_xls-Unnamed_31

Genes (34): ADAMTS4 AKAP5 ARHGEF9 BACE1 BTG2 DBI DLGAP2 DNM1L EIF4EBP2 EPHA4 GRIN2B GSN ICA1 KCNAB1 KIF5A LPAR1 MCHR1 NBEA NDRG1 NETO1 PHIP PLP1 PPARGC1A QKI RBM25 RGS4 RORA RPL3 SDC3 SLC12A2 SLC12A6 SPTBN2 UGCG VDAC1
Column: pone.0082435.s004.xls-Basal_GeneOntology_xls-Unnamed_32

Genes (36): ADAMTS4 AGTPBP1 BACE1 CACNG4 CADM2 CAPRIN1 CTNNB1 CTNND2 DMD DNAJC5 DNM1L DRD1 FYN GHR KCNA2 KCND2 KCNQ2 KIF5A MAPRE1 NETO1 PLEKHB1 PLP1 PTK2 PTPRD PTPRG PVALB QKI SLC12A5 SLC1A2 SLC38A1 SLU7 SMN1 STAMBP TJP2 TRIM2 VIM
Column: pone.0082435.s004.xls-Basal_GeneOntology_xls-Unnamed_33

Genes (30): ADAMTS4 BTG2 CARTPT DCC DLC1 FGF14 FUS FYN GRID2 KCNA2 KCNC1 KIDINS220 MAPK8 MAPRE1 MMP24 NETO1 PEX2 PLCB1 PLCL1 PLP1 PTK2B PTPRZ1 QKI RORA RPL13A RYR3 SLC12A5 SRP54 TRIM2 UTRN
Column: pone.0082435.s004.xls-Basal_GeneOntology_xls-Unnamed_34

Genes (27): AGTPBP1 ARHGEF9 CACNA2D2 DCX DMD EPHA4 EPHB2 ERCC2 FYN GABRA1 GNG4 HCN1 HSPA1B KCNA2 KCNB1 KCNJ6 KRAS PDE10A PTK2 PTS RORA SLC12A5 SLC1A2 TIMP3 TRIM2 UBE3A VIM
Column: pone.0082435.s004.xls-Basal_GeneOntology_xls-Unnamed_35

Genes (24): AGTPBP1 CACNA2D2 CHD6 CLASP2 CLN8 CRHR1 FOLH1 FYN GFAP GNG11 KCNA2 KPNA3 LASP1 NDEL1 PLCB1 PRPF19 PURA QKI RGS4 RORA SBF2 SCN1A SCN1B SHANK1
Column: pone.0082435.s004.xls-Basal_GeneOntology_xls-Unnamed_36

Genes (18): ADAMTS4 AGTPBP1 AKAP5 BACE1 CCNL2 CPLX1 CYFIP1 DNAJC5 GABRA1 GNB1 KCNJ11 MYH14 QKI RORA RYR3 SHANK1 TACR3 TNK2
Column: pone.0082435.s004.xls-Basal_GeneOntology_xls-Unnamed_37

Genes (18): ADAMTS4 AGTPBP1 ANP32A CAMKK2 DTNA DYNC1LI1 EHMT2 ETV1 GABRA2 KIF1B KLC1 NAPB NTM SLC12A5 SLC38A1 SORBS1 SRRM2 STAMBP
Column: pone.0082435.s004.xls-Basal_GeneOntology_xls-Unnamed_38

Genes (19): ADAMTS4 AGTPBP1 DPYSL2 DRD1 FYTTD1 GALC GRID2 HPCA KIF5A LRRC7 PURA RYR3 SCN1A SLC12A5 SMN1 SRC TAC1 TOM1L2 WWC1
Column: pone.0082435.s004.xls-Basal_GeneOntology_xls-Unnamed_39

Genes (14): DTNA FJX1 GRIA3 KCNA2 PDE10A PTPRG SCN1B SHANK1 SLC6A11 STAR TIMP2 USP7 VDAC1 YWHAE
Column: pone.0082435.s004.xls-Basal_GeneOntology_xls-Unnamed_40

Genes (13): FGF14 FOXP2 GHR GNAQ GRIK2 ID4 IGF1R NCS1 PTPN4 PTPRZ1 SLC1A1 TACR3 UBE3A
Column: pone.0082435.s004.xls-Basal_GeneOntology_xls-Unnamed_41

Genes (13): DLG4 DNAJC5 GALC GMFB GRID2 IDUA KIF2A PPARGC1A PSIP1 PTPRG TAC1 UBE2B YWHAE
Column: pone.0082435.s004.xls-Basal_GeneOntology_xls-Unnamed_42

Genes (12): AKAP1 ATCAY CLN8 FGF14 GCNT2 GFAP KCNN2 KIRREL3 MCHR1 SEMA6A SHTN1 STAU1
Column: pone.0082435.s004.xls-Basal_GeneOntology_xls-Unnamed_43

Genes (11): CPLX1 ERMN GRIK2 NCSTN NDEL1 PPARGC1A RHOQ SHANK1 SPTBN2 STX1A VIM
Column: pone.0082435.s004.xls-Basal_GeneOntology_xls-Unnamed_44

Genes (11): FOXP2 GRID2 IRS1 KCNAB1 KIF1B KIF5A SLC1A2 SLC2A1 TACR3 UBE3A VIM
Column: pone.0082435.s004.xls-Basal_GeneOntology_xls-Unnamed_45

Genes (10): ARHGEF9 FRZB GPR37 GRIA3 IDUA KCNMA1 LIMK1 MCHR1 SLC2A1 TRIM2
Column: pone.0082435.s004.xls-Basal_GeneOntology_xls-Unnamed_46

Genes (9): GABRA1 GRID2 GRIK2 KCNC1 L1CAM SBF2 SCN1A TRPC5 UGT8
Column: pone.0082435.s004.xls-Basal_GeneOntology_xls-Unnamed_47

Genes (9): GNAQ KIF2A PLCB1 RASD2 SCN2B SLC38A1 STAU1 TRIM2 VDAC1
Column: pone.0082435.s004.xls-Basal_GeneOntology_xls-Unnamed_48

Genes (8): ARHGEF9 KCNMA1 NCSTN SCN1B SEMA6A SHANK1 UBE3A UTRN
Column: pone.0082435.s004.xls-Basal_GeneOntology_xls-Unnamed_49

Genes (8): FOXP2 IDUA ISLR2 KCNC1 L1CAM NDEL1 SLC37A4 UGT8
Column: pone.0082435.s004.xls-Basal_GeneOntology_xls-Unnamed_50

Genes (7): CAPRIN1 EPB41L3 FYN GPR37 KCNMA1 LIG3 UBE3A
Column: pone.0082435.s004.xls-Basal_GeneOntology_xls-Unnamed_51

Genes (6): ERMN GABRA1 ID4 KCNN2 SEMA6A SPTBN2
Column: pone.0082435.s004.xls-Basal_GeneOntology_xls-Unnamed_52

Genes (6): GFAP GRID2 ID2 KIDINS220 L1CAM NCSTN
Column: pone.0082435.s004.xls-Basal_GeneOntology_xls-Unnamed_53

Genes (483): ABCA1 ABL2 ACACA ACADSB ACOX1 ACP1 ACTN4 ACVR2A ACVRL1 ADA ADAMTS20 ADARB1 ADCY9 ADD1 ADK ADORA2A ADSS1 AEBP2 AFF1 AGO1 AGTR1 AHCTF1 AKT2 AKT3 ALDH1A1 ANGPT1 ANK1 ANK2 ANK3 ANXA5 AP1G2 AP2A2 AP2B1 APP AQP4 AR ARAF ARF6 ARFGAP3 ARHGAP5 ARSB ATF2 ATF4 ATM ATP1A2 ATP2B1 ATP5F1D ATP5MG ATRX ATXN2 ATXN7L3 AXIN2 B2M B3GALT1 B3GALT2 BAD BAZ1B BCL11B BCL2 BCL6 BDNF BGN BICD1 BIN1 BPGM BPNT2 BRD2 BRD4 BTG1 BTRC C2CD3 CA2 CA4 CACNA1A CACNA1C CACNA1H CACNB2 CACNB4 CADM2 CAMK2A CARHSP1 CASK CASQ1 CBL CCM2 CCN2 CCND1 CCNT1 CD247 CD80 CDH10 CDHR1 CDKN1A CEBPB CEND1 CERS6 CFL1 CGA CHD3 CHKA CHM CHN2 CHRM5 CIT CLCN3 CLCN5 CLDN5 CNOT1 CNOT4 CNP CNTFR CNTNAP2 COL1A1 COMT COQ8A COX10 CPT1A CPT2 CREB1 CRYAB CSNK2A1 CTNND2 CTR9 CXADR CXXC4 DCC DCLRE1B DCTN5 DDC DGAT2 DGCR8 DGKZ DLG4 DLK1 DLL3 DMD DNAJC19 DNAJC5 DNM1L DST EDN3 EFNA2 EFNB1 EGLN1 EHD1 EIF2S2 ENAH EPAS1 EPC1 EPHA4 EPHA7 EPHB2 ERF ERN1 ETV1 EWSR1 EXOSC6 EXT1 EYA3 F2R F3 FADS2 FBXL5 FBXO22 FKBP5 FKBP8 FKRP FLNB FLOT2 FMOD FOXP2 FRAS1 FRZB FSHB FUBP3 FUT9 GAB1 GABRA1 GABRA2 GABRA4 GADD45G GAL GALC GCLC GDAP1 GDPD3 GFRA2 GHRHR GJA1 GNA12 GNB1 GPAA1 GPC3 GPD2 GRIA3 GSTO1 HACD3 HDAC9 HERC1 HES5 HIF1AN HIPK3 HMGB1 HMGB2 HNRNPL HPCA HRAS HS2ST1 HSF1 HSP90AB1 HSPA1B HSPA4 HSPA8 HSPB1 HSPB8 ID4 IGF1R IL1RAPL1 IL6ST IMMT IMPACT INPP4B JUP KCNA1 KCNA3 KCNB1 KCND2 KCNIP2 KCNIP4 KCNMA1 KCNQ1 KCNQ5 KCTD5 KDELR1 KHSRP KIF21A KIF5B KITLG KLF13 KLF4 KLF9 KMT5B KPNB1 LARGE1 LATS2 LEF1 LMAN1 LPIN2 LSM11 MAFG MAGI2 MAL MAN1A2 MAP1B MAP2 MAP2K7 MAP3K11 MAP3K6 MAP4 MAPK10 MAPK8 MAPT MBP MCHR1 MED1 MEF2A MEF2C METTL3 MGAT2 MGP MID1 MIPOL1 MLLT3 MOG MPDZ MPP1 MPP3 MRPS21 MSI1 MT2A MTF1 MTHFD1 MTPN MUC4 MVK MXI1 MYCN MYO1B MYOC NAB1 NAPG NDRG1 NEDD4 NFIA NFKBIA NFX1 NHERF1 NHLH2 NIPAL3 NISCH NLGN1 NLK NMT2 NOL3 NOTCH1 NR3C1 NR4A2 NRP1 NTRK2 NUB1 NUBP2 NUCB2 NUCLEOLIN NUP42 ODC1 OPA1 OPHN1 OTUB1 OXCT1 PAFAH1B1 PARP1 PBX1 PBX3 PDE4D PDPK1 PER1 PEX19 PEX5L PFN1 PGGT1B PHACTR4 PI4K2A PIAS1 PIK3R1 PIKFYVE PIP5K1A PLA2G3 PLCG1 PLOD3 PLP1 PLPPR4 PNPLA2 PNRC2 POMC POU2F1 POU3F2 POU3F3 PPARA PPP1CB PRDX1 PRICKLE1 PRICKLE2 PRKCA PRKCZ PRKG1 PROM1 PRPF3 PRRX1 PRUNE2 PTCH1 PTEN PTGS1 PTK2 PTPRD RAB23 RAB3GAP2 RAE1 RAPGEF4 RAPH1 RBBP4 RBM3 RERE RFXAP RGS4 RND3 RORA RPS6KB1 RTN4 RUSC1 S100A10 SALL1 SCHIP1 SCN2B SDC4 SDF4 SEC23IP SELENBP1 SEMA3F SERPINH1 SESN2 SF1 SFPQ SFRP1 SGK1 SGK3 SH3D19 SH3KBP1 SHROOM2 SLC12A6 SLC17A6 SLC1A3 SLC20A1 SLC23A2 SLC24A2 SLC25A13 SLC25A5 SLC29A3 SLC2A1 SLC4A4 SLC4A7 SLC5A5 SLC5A8 SLC6A5 SLC6A6 SLC8A1 SLCO3A1 SLCO4A1 SLIT3 SNRPD3 SOCS2 SOD2 SOX11 SOX2 SPOCK2 SPRY4 SPTLC2 SREK1 SRRT SRSF1 SRSF2 SSBP2 STIP1 STN1 SVOP SYNPO2 SYNPR SYT1 SYT7 TAC3 TCF4 TEKT1 TESC TF TGFBR2 TIAL1 TLN1 TLN2 TLR2 TMED2 TMEM229A TMT1A TOM1L1 TP53BP2 TP53RK TRIM23 TRIM9 TRPS1 TTC3 TTR TUG1 UBXN1 UCHL1 UNC5A UQCRB USP14 UTRN VPS33A VPS54 WASF1 WASF2 WASHC4 WDR1 WFS1 WNK1 YBX1 YBX3 YWHAE ZBTB20 ZEB2 ZFHX3 ZFYVE28 ZNF384 ZW10
Column: pone.0082435.s005.xlsx-EtOH_Responsive_GeneOntolo-Hit_in_Query_List
Caption: a 5% FDR yielded few significant groups related to gene function (not shown; see **Table S3**)  Gene Ontology analysis of ethanol-responsive differences in gene expression between Fyn knockout mice and controls for NAC, PFC, and VMB. Results are listed for Molecular Function, Biological Process, Cellular Component, and Mouse Phenotype using the ToppGene Suite at a 5% FDR and trimming groups for containing at least 3 and no greater than 300 members.(XLSX)  Click here for additional data file

Genes (671): AACS ABCD3 ACACA ACOX1 ACTL6A ACTN4 ACTR1A ACVR2A ACVRL1 ACY1 ADA ADAMTS20 ADAP2 ADARB1 ADARB2 ADCY9 ADD1 ADGRG1 ADK ADORA2A AEBP2 AFF1 AGO1 AGTR1 AKT2 AKT3 ALDH1A1 ANGPT1 ANK1 ANK2 ANK3 ANKS1B ANXA5 AP1G2 AP2A2 AP2B1 APP AQP4 AR ARAF ARAP3 ARF5 ARF6 ARHGAP5 ARHGEF1 ARSB ASGR1 ATE1 ATF2 ATF4 ATL3 ATM ATP1A2 ATP1B1 ATP1B2 ATP2B1 ATP5MF ATP5MG ATRX ATXN2 AXIN2 AZIN1 B2M B3GALT2 BARHL1 BAZ1B BCL11B BCL2 BCL6 BDNF BGN BICD1 BICD2 BIN1 BLOC1S2 BLZF1 BMP6 BPGM BPNT2 BRD2 BRD4 BTAF1 BTG1 BTRC C1QA C2CD3 CA2 CA4 CACNA1A CACNA1C CACNA1H CACNA2D1 CACNA2D2 CACNB1 CACNB4 CACNG3 CALM3 CAMK2A CAMK4 CAMKK2 CANX CASC3 CASK CAT CBL CBLB CCBE1 CCM2 CCN1 CCN2 CCND1 CCND2 CD24 CD80 CDC73 CDH11 CDKN1A CEBPB CEND1 CERS1 CFL1 CGA CHD2 CHKA CHM CHN2 CHRM5 CIT CLASP2 CLCN3 CLDN1 CLDN9 CLTA CNBP CNOT3 CNOT4 CNP CNTFR CNTNAP2 COL1A1 COL9A3 COMT COPE COQ8A COX10 COX15 CPEB2 CPT1A CPT2 CREB1 CRISPLD2 CROCC CRYAB CSF1R CSNK1D CSNK2A1 CSRNP1 CSTF2 CSTF3 CTNNA2 CTNND2 CTTNBP2 CXADR DCC DCLK1 DCLRE1B DCPS DDC DDIT4 DDR1 DEPDC7 DGCR8 DKK3 DLG4 DLK1 DLL3 DMD DNAJC19 DNAJC5 DNAJC6 DNM1L DOCK4 DST EDN3 EFNA2 EFNA5 EFNB1 EFNB2 EGLN1 EHD1 EIF2A EIF2AK4 ELAVL4 ELOVL6 EPAS1 EPHA4 EPHA5 EPHB2 ERBB4 ERBIN ERF ERMN ERRFI1 ETNK1 ETS1 ETV1 ETV5 EXOC4 EXOSC6 EXOSC9 EXT1 EYA3 EZR F2R F3 FADS2 FGF14 FKBP3 FKBP8 FLI1 FLNB FLOT2 FLT1 FMOD FOXN3 FOXO1 FOXP2 FRAS1 FSHB FUBP1 FXYD2 FZD2 GAB1 GABRA1 GABRA2 GABRA5 GADD45G GAL GALC GAS1 GCLC GDAP1 GFAP GFI1B GGA1 GH1 GHR GHRHR GJA1 GJE1 GLRB GNA12 GNPDA2 GOPC GPAA1 GPC3 GPD1 GPD2 GPI GPR12 GPSM2 GRIA1 GRIA4 GRID2 GRIP1 GRM3 GSK3B GSN GSTO1 GSTZ1 HBA2 HDAC2 HDAC5 HDAC9 HERC2 HES5 HIF1A HIF1AN HMGB1 HMGB2 HMOX1 HOPX HRH3 HS2ST1 HSF1 HSP90B1 HSPA1B HSPA4 HSPA8 HSPB1 HSPB8 HTR1A ID4 IDS IGF1R IGF2 IL1RAPL1 IL6ST IMPACT ING5 IPO8 IRAG1 ITCH ITGA10 JUN JUP KCNA1 KCNAB2 KCNB1 KCNC1 KCND2 KCND3 KCNIP2 KCNJ9 KCNK16 KCNMA1 KCNQ1 KCNQ5 KCTD3 KHSRP KIF21A KIF5B KITLG KLF13 KLF4 KMT2A KMT5C KPNA1 KPNB1 KRIT1 LAMB2 LARGE1 LASP1 LATS2 LCN2 LEF1 LHB LHX3 LHX9 LIAS LIPE LITAF LMAN1 LMO4 LRRTM1 LRWD1 LYNX1 MAFG MAGI2 MAL MALT1 MAN1A1 MAP1B MAP2 MAP2K4 MAP3K11 MAP3K5 MAP3K6 MAP4 MAP6D1 MAPK10 MAPK8 MAPK8IP1 MAPT MAT2A MBNL2 MBP MCM2 MCM6 MED1 MED24 MEF2A MEF2C MEST MGAT2 MGST3 MID1 MIPOL1 MMAB MNT MOBP MORF4L1 MPDZ MPP1 MPP3 MRPL42 MSI1 MT2A MTPN MUC2 MUC4 MVK MXI1 MYCN MYO1D MYSM1 NAA35 NAA38 NAB1 NAGK NAV1 NBEA NBR1 NCAM1 NCAN NDRG1 NEDD4 NFKBIA NHERF1 NKX2-2 NLGN1 NLK NOL3 NOTCH1 NOTCH4 NR1D2 NR2F1 NR3C1 NR4A2 NRAP NRCAM NRP1 NRXN1 NRXN3 NSD2 NTMT1 NTRK2 NUCB2 NUCLEOLIN OGA OPA1 OPHN1 OXCT1 P4HA1 PACSIN1 PAFAH1B1 PALM PAM PAN3 PARP1 PBX1 PCMTD1 PCSK1 PDE4B PDPK1 PDS5B PEG3 PER1 PEX19 PEX5 PEX5L PFKP PFN1 PGGT1B PHACTR4 PHIP PI4K2A PIAS1 PIK3R1 PINX1 PIP4K2C PIP5K1A PLA2G12A PLA2G3 PLCG1 PLOD3 PLP1 PLPP3 PLPPR4 PLTP PNPLA2 PNRC2 POMC POU2F1 POU3F2 POU3F3 PPARA PPM1L PPP1R16B PPP1R2 PPP1R9A PRDX1 PRDX4 PRICKLE2 PRKAG1 PRKCA PRKCB PRKCE PRKCZ PRKG1 PRL PROM1 PRP4K PRPF3 PRRX1 PSMB10 PSPC1 PTCH1 PTEN PTK2 PTK6 PTPRB PTPRD PTPRF PTPRN2 PTTG1 QKI RAB14 RAB23 RAB3GAP2 RABGAP1 RAD23B RAE1 RANBP2 RAPGEF3 RAPGEF4 RASGRP3 RBBP4 RBM5 RERE RGCC RGS4 RGS7 RIPOR2 RND3 RNF20 RNF8 ROCK1 RORA RORB RPGRIP1 RPS6KB1 RTN4 RUVBL2 RXRA SALL1 SALL2 SCAI SCARB1 SCHIP1 SCN2B SCN8A SDC4 SDF4 SDHA SEMA3F SEMA5A SENP8 SETDB2 SF1 SFPQ SFRP1 SGK1 SH3D19 SH3KBP1 SHMT1 SHROOM2 SHROOM3 SLC12A6 SLC17A6 SLC19A2 SLC1A3 SLC23A2 SLC24A2 SLC25A5 SLC29A3 SLC39A2 SLC4A4 SLC4A7 SLC5A5 SLC6A4 SLC6A5 SLC7A8 SLC8A1 SLCO1C1 SLCO3A1 SLIT2 SLIT3 SMARCAD1 SNRPD3 SNTB1 SOCS2 SOD2 SORBS1 SOX10 SOX11 SOX2 SOX9 SPOCK2 SPP1 SPRED2 SPTBN1 SRPK3 SRSF1 SRSF11 SRSF2 SRSF6 SSBP2 STARD5 STAT3 STIP1 STXBP3 SVOP SYNGR3 SYP SYT2 SYT7 SYTL2 TAC1 TCF4 TEAD1 TEKT4 TERF2 TFR2 TGFB3 TGFBR2 TGFBR3 TGM2 THBD THG1L TLN1 TLN2 TLR2 TMED2 TMPRSS6 TMSB10 TOPORS TP53BP2 TPH2 TRIM23 TRPS1 TSC22D1 TSHZ3 TTR TUG1 TUT4 TXNIP TXNRD3 UBE2S UBE3A UBXN1 UCHL1 UGCG UQCR10 UQCRB UQCRFS1 USP14 UTRN VAMP2 VIT VLDLR VPS54 WASF1 WASF2 WASHC3 WBP4 WDR1 WFS1 WNK1 WWOX XIAP YBX1 YBX3 YWHAE ZBTB16 ZBTB20 ZEB2 ZFHX3 ZFP36L2 ZFYVE28 ZW10
Column: pone.0082435.s005.xlsx-EtOH_Responsive_GeneOntolo-Unnamed_8

Genes (648): AACS ABCD3 ACP1 ACSL3 ACVR2A ACVRL1 ACY1 ADAMTS20 ADAMTS4 ADARB2 ADD1 ADIPOR2 ADK ADORA2A AFF1 AGO1 AGTR1 AHCTF1 AHI1 AKAP10 AKT2 AKT3 ALDH1A1 ANGPT1 ANK1 ANK2 ANK3 ANKRD17 ANKS1B AP2A2 AP2B1 APP AQP4 AR ARAF ARAP3 ARF6 ARHGAP10 ARHGAP5 ARHGEF10 ARHGEF9 ARL4A ARL4D ARNT2 ARSB ATE1 ATF4 ATM ATP1A2 ATP1B1 ATP2B1 ATP5F1D ATP5MF ATRX ATXN1 ATXN7L3 AXIN2 B2M BACC1 BACE1 BAD BARHL1 BAZ1B BCL11B BCL2 BCL6 BCL9 BDNF BGN BICD1 BICD2 BIN1 BRD2 BRD4 BTAF1 BTG1 BTRC C2CD3 CA2 CA4 CACNA1A CACNA1C CACNA2D1 CACNA2D2 CACNB1 CACNB2 CACNB4 CACNG3 CAMK2A CAMK4 CANX CAPZA2 CASC3 CASK CASQ1 CAT CBL CBLL1 CBX5 CCBE1 CCN2 CCND1 CCND2 CD24 CD247 CD9 CDC23 CDC73 CDH7 CDKN1A CEBPB CERS1 CERT1 CFL1 CGA CGGBP1 CHD1 CHD2 CHN2 CHRM5 CILK1 CISD2 CIT CLASP2 CLCN3 CLCN5 CLDN1 CLDN23 CLDN5 CLDN9 CLTA CLTC CNKSR3 CNOT3 CNOT4 CNP CNTFR CNTNAP2 COL13A1 COL1A1 COL8A1 COMT COPE COQ8A COX10 CPEB2 CPSF6 CPT1A CPT2 CREB1 CRHR1 CRYAB CSF1R CSNK1D CSNK2A1 CSRNP1 CSTF2 CTHRC1 CTNNA2 CTNND2 CTR9 CXADR DBP DCC DCLK1 DCPS DDC DDIT4 DGAT2 DGCR8 DGKZ DKK3 DLC1 DLG4 DLL3 DMD DNAJC5 DNM3 DST DSTN EDN3 EFNB1 EFNB2 EGLN1 EIF2A EIF2AK4 EIF4EBP1 EIF4G1 ELF1 ENAH EPAS1 EPHA4 EPHB2 ERBB4 ERMN ERRFI1 ETV3 EXOC4 EXT1 EYA3 EZR F2R F3 FADS2 FASTK FBXO32 FGFRL1 FLNB FLT1 FMN2 FOXN3 FOXP2 FRAS1 FSCN1 FXYD1 FXYD2 FZD8 GAB1 GABRA1 GABRA2 GADD45G GAL GALC GALNT2 GAPVD1 GAS1 GCLC GDAP1 GEM GFAP GH1 GHR GHRHR GJA1 GJB1 GJE1 GLO1 GLRB GLRX GNA12 GNAQ GOPC GPC3 GPC6 GPD2 GRIA1 GRIA4 GRID2 GRIP1 GRK5 GSDME GSN GSTZ1 GTPBP4 HADHB HCRT HDAC2 HDAC5 HDAC9 HERC1 HERC2 HES5 HFE HIF1A HIF1AN HIPK3 HMGB1 HMGB2 HMOX1 HNRNPA2B1 HOPX HPCA HS2ST1 HSPA1B HSPA4 ID4 IFIT1 IGF1R IGF2 IL1RAPL1 IL6ST IRAG1 ISL1 ITPR1 ITSN1 JAK1 JUP KCNA1 KCNB1 KCNC1 KCND2 KCNJ10 KCNJ9 KCNK16 KCNK3 KCNMA1 KCNQ5 KDM6A KHDRBS1 KIF2A KIF5B KIF5C KITLG KLF4 KLF7 KLF9 KPNB1 LAMB2 LAMP2 LANCL2 LARGE1 LASP1 LATS2 LCN2 LEF1 LGI3 LHX3 LHX9 LIMS2 LIPE LITAF LSM11 LTN1 LYNX1 MAFG MAL MAP1B MAP2 MAP2K4 MAP3K11 MAP3K5 MAP3K6 MAP3K7 MAP6D1 MAPK10 MAPK8 MAPK8IP1 MAPT MAST4 MAT2A MBNL2 MBP MCM2 MCM6 MDGA2 MED1 MED24 MEF2A MEF2C MGAT2 MGP MID1 MMAB MNDA MNT MOB1A MOBP MOG MORF4L1 MRPS11 MT2A MTDH MTHFD1 MTMR14 MTMR6 MTSS1 MUC2 MUC4 MVK MXI1 MYCN MYO1D MYOC NAA35 NAB1 NAV1 NAV3 NBEA NCAM1 NCEH1 NCOA2 NDEL1 NDFIP2 NDNF NDRG1 NEDD4 NFIA NFKBIA NHLH2 NISCH NKX2-2 NLGN1 NLK NOL3 NOTCH1 NOTCH4 NPAS4 NPTX1 NR1D2 NR2F1 NR2F2 NR3C1 NR4A2 NRAP NRCAM NRG3 NRXN1 NRXN3 NSD2 NTRK2 NUBP1 NUCB2 OGA OPA1 OPHN1 OXCT1 PABPN1 PAFAH1B1 PAFAH1B2 PAICS PAM PARP1 PBX1 PBX3 PCBP2 PCSK1 PDE10A PDIA4 PDK1 PDLIM5 PDPK1 PEAK1 PEX19 PEX5 PEX5L PFDN1 PFKP PFN1 PGAP2 PHIP PIAS1 PIK3R1 PIKFYVE PINX1 PIP5K1A PKIA PLA2G3 PLCG1 PLCL1 PLEKHA5 PLIN4 PLOD3 PLP1 PLPP3 PLPPR4 PLTP PNPLA2 POLD1 POMC POU2F1 POU3F2 POU3F3 PPARA PPM1L PPP1R16B PRDX1 PREPL PRICKLE1 PRKAG1 PRKCA PRKCB PRKCE PRKCZ PRKG1 PRL PRMT8 PROM1 PRPF3 PRPF40A PRPF40B PRRX1 PTCH1 PTEN PTGDS PTK2 PTPRB PTPRD PTPRF PTPRG PTPRN2 PTPRS PTTG1 QKI RAB14 RAB23 RAB3GAP2 RAD21 RAD23B RAE1 RAPGEF3 RAPGEF4 RASGRP3 RERE RFX4 RFXAP RGS4 RHOU RIMS2 RNF14 RNF20 RNF8 ROCK1 RORB ROS1 RPGRIP1 RPL36A RPS6KB1 RTN4 RXRA SALL1 SCAF11 SCARB1 SCHIP1 SDC4 SDF4 SEC23IP SEMA3F SEMA5A SERP1 SERPINH1 SETDB2 SFRP1 SGIP1 SGK3 SH3BGR SH3D19 SH3KBP1 SHROOM2 SLC12A6 SLC16A4 SLC17A6 SLC23A2 SLC24A2 SLC24A4 SLC25A5 SLC29A3 SLC2A1 SLC2A4 SLC43A2 SLC4A4 SLC6A4 SLC6A5 SLC7A10 SLC7A8 SLC8A1 SLIT2 SOCS2 SOD2 SORBS1 SOX10 SOX11 SOX2 SOX9 SPHK2 SPOCK2 SPP1 SPRED2 SPTLC2 SRC SRP54 SRPK3 SRSF1 SRSF2 SRSF6 SRSF7 SSBP2 ST3GAL2 STARD5 STAT3 STRN STXBP3 SUFU SULF2 SYNGR3 SYP SYT7 SYTL2 TAC3 TCF4 TCF7L2 TGFB3 TGFBR2 TGFBR3 TGM2 THBD THBS3 TJP2 TK2 TLN1 TLR2 TMEM47 TMSB10 TNPO1 TOMM70 TOPORS TP53INP1 TP53RK TPH2 TPM1 TRIM9 TRPS1 TSC22D3 TSHZ3 TTR TUT4 TXNIP UBE2S UBE3A UBXN1 UCHL1 UGCG UQCR10 USP14 UTRN VAMP1 VAMP2 VEZF1 VLDLR WASF1 WASF2 WBP4 WFS1 WNK1 WWOX XIAP YBX1 YBX3 YWHAE ZBTB16 ZBTB20 ZDHHC13 ZEB1 ZEB2 ZFHX3 ZFP36L2 ZIC3 ZMIZ1 ZNRF1
Column: pone.0082435.s005.xlsx-EtOH_Responsive_GeneOntolo-Unnamed_9

Paper: PMC3843713 (part 1 of 3)
